Paper: PMC7948510
Gene lists read by software from the paper's tables and supplementary files (Rummagene). Names were converted to human gene symbols, whatever the organism studied; row order is not kept.

Column: mmc2.xlsx-Table_S1-Unnamed_1
Caption: Tables S1–S11
Genes (249): ABCA4 ABCG2 ACADL ACKR3 ACP3 ACTC1 ADAM28 ADAMTS17 ADAMTS18 ADCY10 ADGRG1 ADRA1B AFAP1L2 ALDH1A2 ALDH3B2 AMER2 AMOT ANKRD1 ANXA1 ANXA8L1 ARAP2 ARHGAP29 ARHGDIB ATP10D BARX2 BMPER BNC1 C1orf105 CA3 CACNG4 CASQ2 CCDC92 CCR1 CD274 CDH10 CDKN2B CDX2 CLIC5 CLSTN2 CNTN4 COL11A1 COL19A1 COL3A1 COL6A6 COLEC12 CSF1R CSF2RA CSGALNACT1 CSRP1 CYP1B1 DIO2 DIO3 DKK2 DLC1 DLX1 DLX2 DLX3 DLX5 DLX6 DMRTA2 EFNA1 EN2 ENPEP EPAS1 ERP27 EVX1 EYA2 FAM89A FGFBP1 FLRT3 FOLR1 GATA2 GATA3 GDF6 GJD2 GPER1 GPR85 GPR87 GPRC5A GREB1L GREM2 GRHL3 GUCY1A1 HAND1 HAPLN1 HEY1 HMX1 HOXB2 HOXB3 HOXB4 HOXB5 HOXB6 HOXB7 HOXB8 HOXB9 HOXC13 HR HTRA3 ID4 IGFBP3 IGFBP7 IL18 IL1R1 INHBA ISL1 ITGB6 JPH2 KANK4 KCNJ13 KCNJ15 KCNK13 KCTD12 KRT16 KRT17 KRT23 KRT80 LAMB3 LCP1 LEF1 LHFPL6 LIX1 LMOD2 LPL LRP1B LRP2 LUM LY6K LYPD1 LYPD6B MAL MAP1A MBNL2 MEIS1 MEIS2 MSRB3 MSX1 MSX2 MUC15 MYLK3 MYOCD MYOF NECTIN4 NIPAL4 NNMT NOG NPBWR1 NPPB NR2F2 NXPH2 OLFML1 OSR1 P2RY2 P2RY6 PAMR1 PAPPA PDX1 PGCKA1 PIK3C2G PITX1 PLB1 PLCXD3 PLPP4 PLXNA2 POPDC2 POSTN PPARG PRDM6 PRKD1 PRLR PRRT4 PRSS23 PRTG PSD4 PSTPIP2 RAB6C RASSF9 RGS5 RUBCNL RUNX1 SAMD11 SEMA6D SERPINB8 SGCG SH3TC1 SH3TC2 SHD SIGLEC6 SLC16A6 SLC30A2 SLC40A1 SLC6A4 SLC8A1 SLCO2A1 SMAD9 SMIM32 SNAI2 SOWAHA SOWAHB SOX7 SOX9 SP5 SP6 SPHK1 SPNS2 SPTLC3 ST6GALNAC2 STS SV2C SVEP1 SYTL5 TACSTD2 TBC1D9 TBX3 TCAF2 TCF21 TCIM TFAP2A TFAP2B TGM1 TGM2 THSD7A TMEM132E TMPRSS13 TNC TNFRSF19 TNFSF15 TP63 TRIM17 TRIM55 TRMT9B TRPV6 TWIST1 UNC5C UPK2 VGLL1 VIT VTCN1 WLS WNT3A WNT4 WNT5B WNT6 WNT9B XAGE2 ZEB2 ZNF436 ZNF703 ZNF750 ZNF804A

Column: mmc2.xlsx-Table_S2-Unnamed_1
Caption: Tables S1–S11
Genes (285): A4GALT ABCG4 ABHD12B ACTN3 ADAMTS14 ADAMTS16 ADAMTS8 ADCY2 ADCY5 ADCY8 ADGRB3 AK5 ALKAL2 ALPG AMPH ANKRD24 ANKRD29 ANKRD35 APLN AQP4 ARC ARHGEF15 ARHGEF28 ATCAY ATP1A3 ATP1B2 ATP2A3 B3GALT5 BDNF BEX5 BST2 BTN3A1 BTN3A2 BTNL9 C13orf42 C1QL1 C1R C20orf203 C3 C7orf57 CABP1 CACNA1A CACNA1B CACNB4 CACNG7 CALB1 CALN1 CAMK1D CAMKV CARMIL3 CCDC78 CCNA1 CD164L2 CD177 CD1D CDA CDC42EP5 CHP2 CHST4 CHST9 CILP2 COL23A1 COL5A3 COX6B2 CPEB1 CPNE7 CPT1A CR2 CRIP3 CTCFL CXCL5 CYP2B6 DACH2 DGKB DLL3 DMBX1 DOCK2 DPEP1 DPPA2 DPPA3 ELAVL3 ELFN2 ENTPD2 EPHA8 F12 FAM124A FAT4 FBP1 FGF19 FGF4 FGF8 FGFRL1 FOXD3 FOXH1 FXYD1 FXYD7 GABRA5 GAL GAL3ST3 GCK GDF15 GDF3 GEM GFY GLB1L3 GLS2 GOLGA6A GPR176 GRIA4 GRIN1 GRIP2 GRM4 GRPR GUCY2C HAGHL HCK HECW1 HES3 HLA-F HMX2 HRH3 HSD11B2 HSPA12B ICAM1 ICAM5 IFITM1 IL34 IL6R ISG15 ISLR2 ITGAM JAK3 JPH4 KCND2 KCNH2 KCNN1 KCNQ4 KDR KIF17 KIF21B KIF5A KLF9 KLK1 KLK10 KLKB1 LCK LDHD LEFTY1 LGI4 LINGO2 LIX1L LMO3 LRAT LRRC20 MAN1C1 MAOB MAPK11 MARCHF4 MASP1 MAT1A MEGF10 MEIOB MGARP MGAT4C MMP9 MRAP2 MYCBPAP MYO18B MYT1 NANOG NANOGP8 NEUROG3 NLGN1 NLRC5 NLRP12 NMU NODAL NOVA2 NPW NPY1R NR5A2 NRG3 NRROS NRXN2 NTN4 NXPH4 ODAD2 OLIG3 ONECUT1 PARM1 PAX5 PDZD4 PHYHIP PIK3AP1 PIK3R5 PIM2 PIPOX PKD1L2 PNMA8C PNPLA5 POU3F1 PPFIA4 PPP1R16B PPP1R1B PPP2R2B PRDM14 PRKCG PROCR PSMB8 PYGM RAB3IL1 RASAL1 RASGRP2 RET RGS11 RGS14 RHOH RNF125 RORB RSPO4 S1PR5 SCNN1B SEC14L5 SEMA4A SEPTIN3 SEPTIN4 SERTM2 SH2D2A SH2D3C SHFL SHISA8 SLC16A14 SLC17A7 SLC17A9 SLC24A2 SLC38A4 SLC52A3 SLC5A2 SLC6A15 SLC8A2 SLCO5A1 SLITRK3 SMIM10L2A SMIM24 SNCB SORBS2 SOX8 SPON2 ST6GALNAC4 STK32A SYN3 SYT12 TEX13B THBS2 THSD7B THY1 TLCD3B TLL2 TMEM130 TMEM132D TMEM145 TMEM151A TMEM151B TMEM178B TNFRSF8 TNNI3 TRDN TRHDE TRIM47 TRIM72 TTLL6 TUBB4A UNC13A UNC5A UNC93A USP44 UTF1 VASH2 VENTX ZDHHC19 ZDHHC22 ZFYVE28 ZIC2 ZNF385D ZNF483

Column: mmc2.xlsx-TableS5-Unnamed_1
Caption: Tables S1–S11
Genes (69): ACVRL1 ADRA2B AJAP1 AK5 ASB2 BNC2 BRDT CCN2 CEBPZOS CNTLN COX8C CPXM2 CUZD1 DHRS4 DHRS4L2 DIO3 DSG3 ELFN2 ENTREP2 HECTD2 IFITM1 IFITM2 ITGBL1 KLRD1 LMF1 LRRC61 MAGEB16 MGAT4C MGMT MRC2 MSRA MYCT1 NAA11 NKX6-1 NME8 OCIAD2 PAX8 PCDHA10 PCDHA11 PCDHA12 PCDHA2 PCDHA4 PCDHA6 PCDHAC1 PCDHB2 PDE10A PEG3 PIWIL3 QPCT RGPD1 SEPTIN14 SERPINB5 SIGLEC14 SIGLEC5 SLFN13 SNRPN SOHLH2 SPATA22 SPESP1 TCEAL3 TCERG1L TMEM218 TMTC1 TRIM4 TSNARE1 ZFAT ZFP57 ZNF492 ZNF736

Column: mmc2.xlsx-Table_S6-Unnamed_1
Caption: Tables S1–S11
Genes (66): ACAN ANGPT4 BST2 CADM2 CEBPZOS CHST2 COL6A2 CSRP1 CTNNA3 DCDC2 DDX3Y DNAJB13 DRC11 EIF1AY ERVV-1 ERVV-2 FRMPD1 GBP1 HLA-DQB1 HLA-DRB1 HLA-DRB5 HNF4A HOXC10 KCNQ1 KDM5D MAGEC2 MARCHF4 MX1 NLGN4Y NPIPB15 OAS1 OAS3 PCDHGB7 PCDHGC3 PIWIL3 PRAME PRR9 PSMB8 PTGER3 RIT2 RPS4Y1 RSPO4 SGIP1 SIMC1 SLC17A7 SLC1A6 SLFN11 SPMIP5 SPON2 SYT5 TGFB2 TMSB4Y TNNI3 TRPM2 TSPEAR TSPYL5 USP9Y UTY WFDC2 XCR1 ZC3HAV1L ZFY ZNF248 ZNF471 ZNF572 ZNF880

Column: mmc2.xlsx-Table_S7-Unnamed_1
Caption: Tables S1–S11
Genes (235): ABCC9 ACP3 ACTA2 ADA2 ADAM33 ADAMTS18 ADAMTS19 ADAMTS2 ADAMTSL2 AFF3 AIM2 AKR1C2 ANGPTL2 ANKRD1 APCDD1 APOBEC3G ARSJ AUTS2 BAHCC1 BOC C1orf105 C5 CA3 CA8 CACHD1 CACNA1S CADM3 CCNJL CD8B CDCA7L CDH11 CDH13 CDH7 CDON CDX1 CDX2 CELF2 CERS6 CES1 CHN1 CLVS1 CNKSR2 CNTN4 COL11A1 COL15A1 COL19A1 COL26A1 COL2A1 COL3A1 COL6A3 COL6A6 CPE CPQ CPXM1 CRB2 CTNNA2 CXCL12 CXCL14 CXCR4 CYP1B1 DACH1 DACT1 DGKK DIRAS2 DLGAP1 DLX2 DLX5 DMTN DPYSL3 DYNC1I1 EDNRA ELAVL2 EMP1 EYA2 FAM110C FAM171A1 FBXL7 FGD5 FLRT2 FREM1 GABRP GALNT13 GDF6 GPC6 GPR83 GRIN2A GRPR GUCY1A1 GYPC HAS2 HEY2 HHIP HLA-DPB1 HMGA2 HOXB5 HOXB6 HOXB8 HOXB9 HOXC4 HOXC8 HRH2 ID4 IGFBP3 IRX3 IRX6 ISL1 KCNJ8 KCNMA1 KCTD15 KIF1A KIRREL1 KLHL3 LECT2 LEF1 LIX1 LPAR1 LPL LRFN5 LRRC4 LSAMP LYPD1 LYPD6B MAB21L4 MACROH2A2 MAF MAFB MAP1B MAP2 MATN2 MEF2C METTL24 MXRA5 MYL3 NDNF NKD1 NNMT NOTUM NR0B1 NREP NTF3 NXPH2 OPRK1 PABPC4L PALM2AKAP2 PCDH18 PCDH7 PCDHB15 PCDHB5 PCYT1B PDE3B PDE9A PDPN PDZRN3 PHACTR1 PHETA2 PIEZO2 PLA2G3 POSTN PPP2R2B PRDM11 PRKCQ PROX1 PRRT4 PRSS35 PRSS51 PTH1R RASGRP1 RASL10B RBMS3 RELN RGCC RGS4 RGS5 RNF152 RPRM RUNX1T1 SBSPON SDC2 SELENBP1 SEMA3D SERPINA5 SH3GL2 SHISA6 SHISA9 SLC16A9 SLC24A3 SLIT2 SMAD6 SMOC1 SNTB1 SORL1 SOSTDC1 SOX11 SOX5 SP7 SPMIP5 SPP1 ST6GALNAC3 STAMBPL1 SULF1 SULT1C4 SUSD4 SYT10 SYT13 TAC3 TCF4 TENM2 TENM4 TFAP2B TMEM132B TMEM200A TMEM229A TMEM47 TNC TNRC6C TRHDE TRIB2 TRIL TRMT9B TRPV6 TTC29 UNC5B UNC5C URAD UST VWA5B1 WDR86 WFIKKN1 WNT5B XKR4 ZEB2 ZNF439 ZNF521 ZNF618 ZNF660

Column: mmc2.xlsx-Table_S8-Unnamed_1
Caption: Tables S1–S11
Genes (210): ABCB1 ABCG1 ABLIM3 ACAN ADGRF5 ALDH1A1 ALOX5 AMN ANKRD24 ANO1 ANPEP ANXA8 APOBR AQP3 ARL11 ARRDC2 ASCL2 B3GNT3 B3GNT7 BACE2 BHLHE41 BIN2 BRDT BST2 C1QL4 CA12 CAPN14 CBFA2T3 CCDC141 CD200 CD53 CDA CDH23 CDK14 CELF5 CGB1 CGB2 CGB3 CGB5 CGB7 CGB8 CGREF1 CIB4 CLDN11 CLEC11A CMPK2 COL6A1 CSTA CYP2J2 CYS1 DDIT4L DDX43 DPPA3 DPYSL5 DUSP9 ECM1 ENTREP2 ESAM F5 FAM43A FAM78A FAM9C FBLN2 FBXL16 FBXO41 FCHO1 FGFBP2 FHL1 FLI1 FOXC1 FOXD2 FUT3 GABRE GIPR GNG11 GPR158 GPR160 GPR32 GPR4 GSTA3 GTSF1 HAVCR1 HCAR1 HHEX HLA-F HLA-G HRH1 HSD11B2 HSD3B1 HSH2D ICAM5 IGSF5 JAK3 KCNK3 KRT14 LAMB3 LDHD LEP LGALS1 LGALS13 LHB LHX2 LIPH LTF LVRN LYPD5 MAGEA12 MAGEA3 MAGEA4 MAGEA6 MAGEA8 MAGEB16 MAGEB2 MAGEC2 MAOA MAPK8IP2 MEIS3 MFSD2A MISP3 MLXIPL MMP19 MS4A15 MT4 MYO18B NALCN NEFM NIM1K NPFFR2 NT5E OAS3 OSMR PADI1 PAQR9 PCSK1N PCSK6 PDE4A PECAM1 PHOSPHO1 PHOX2A PLEK2 PLEKHH2 PNCK PNMA2 PREX1 PRR9 PSG1 PSG2 PSG3 PSG4 PSG5 PSG6 PSG8 PSG9 PTGDS RAC2 RAP1GAP RASGRP2 RERG RFLNB RHBG RNF128 RSPO4 RTBDN RUNX3 S100A9 SAMD9 SEMA6B SEPTIN3 SHANK1 SHOX2 SIGLEC14 SIGLEC5 SIRPB2 SLC12A3 SLC1A2 SLC22A11 SLC30A3 SLC4A11 SLC52A1 SLC5A5 SLC6A8 SLC7A10 SLPI SOD3 SPAG6 SPATA22 SRRM3 STEAP1 SYT5 SYTL4 TBX20 TBXA2R TFPI2 TLE2 TMEM59L TMEM74B TNS4 TP53I11 TPPP3 TREML2 TTN TUBB4A UNC13D UPK1B VAV1 WNT10B WNT7A WSCD1 XAGE3 XYLT1
